Paper: PMC11554763
Gene lists read by software from the paper's tables and supplementary files (Rummagene). Names were converted to human gene symbols, whatever the organism studied; row order is not kept.

Column: 10555_2024_Article_10206.nxml-Table_1-TNF_superfamily_gene_name
Genes (14): CD40LG, CD70, FASLG, TNF, TNFSF10, TNFSF12, TNFSF13, TNFSF13B, TNFSF14, TNFSF15, TNFSF18, TNFSF4, TNFSF8, TNFSF9

Column: 10555_2024_Article_10206.nxml-Table_1-TNF_receptor_superfamily_gene_name
Genes (10): CD27, CD40, FAS, TNFRSF12A, TNFRSF18, TNFRSF1A, TNFRSF25, TNFRSF4, TNFRSF8, TNFRSF9
